Paper: PMC7376406
Gene lists read by software from the paper's tables and supplementary files (Rummagene). Names were converted to human gene symbols, whatever the organism studied; row order is not kept.

Column: ECAM2020-5354215.nxml--Gene_symbol
Caption: the duplicates, we finally identified 41 unique target genes of the 10 active compounds (**Table 2**)  Drug targets for active compounds of Oroxylum indicumPIM1HCKESR1BCHEF2PGREGFRTTRCA2GBAAKR1C2MAPKAPK2BMP2STSALBMAOBAPOA2THRBCASP7MMP3MAPK8MAPK10CA1CDK2GSTP1PDE4BCFDRXRANR1H2SNRPAF10PRDX5METAP1PPIAANGESR2BACE1SPARCTGFBR2PYGLCFB
Genes (41): AKR1C2, ALB, ANG, APOA2, BACE1, BCHE, BMP2, CA1, CA2, CASP7, CDK2, CFB, CFD, EGFR, ESR1, ESR2, F10, F2, GBA1, GSTP1, HCK, MAOB, MAPK10, MAPK8, MAPKAPK2, METAP1, MMP3, NR1H2, PDE4B, PGR, PIM1, PPIA, PRDX5, PYGL, RXRA, SNRPA, SPARC, STS, TGFBR2, THRB, TTR
